Gene lists read by software from the paper's tables and supplementary files (Rummagene). Names were converted to human gene symbols, whatever the organism studied; row order is not kept.

Genes (57): SERPINE1 VCL TCF7L2 TNFRSF10B PTEN ATP2B1 BCL2 SLC8A1 GSK3B IFNGR2 DICER1 THBS1 CDK6 ITGA9 ACTN1 ADCY6 FN1 HSPG2 TFRC VEGFC GNAS KMT2D TGFBR3 MKNK2 SH3GL1 DDB2 ACTN4 CACNA1C CCND1 COL6A3 COL3A1 CCNG1 MAPK14 CASP3 CTNNA1 AKT2 MDM2 MAPK1 COL24A1 JUN YAP1 GRB2 COL4A2 MET DSC2 PPP2CB YWHAE ITGB1 IGF1R CDK1 KMT5A CHEK1 ATP2A2 COL1A1 KSR1 CXCR4 PDCD4
Column: 12967_2021_3213_MOESM6_ESM.xlsx-Sheet1-Unnamed_1
Caption: To study the roles of the **6**  Additional file 6: Table S5. Putative targets of 6 highly expressed lEV miRNAs in atrial fibrillation (AF) patients

Paper: PMC8722074
